Paper: PMC11860956
Gene lists read by software from the paper's tables and supplementary files (Rummagene). Names were converted to human gene symbols, whatever the organism studied; row order is not kept.

Column: fimmu-16-1544604.nxml-Table_1-Gene_name
Genes (12): GON4L EVX2 TUBB2B USH1G RHCG NRAS RFX6 SAV1 GTF3C5 GRIN2D FSTL3 AQP2
